Paper: PMC11642094
Source: Rummagene, which extracts columns of genes from supplementary tables. Genes are given as human symbols even where the study used another organism, and not in the table's order.

Column: materials-17-05727.nxml-Table_1-Unnamed_0; materials-17-05727.nxml-Table_2-Unnamed_0
Genes (8): F8, F9, F7, ATP5PF, F10, F5, F3, F2
